Paper: PMC3315526
Source: Rummagene, which extracts columns of genes from supplementary tables. Genes are given as human symbols even where the study used another organism, and not in the table's order.

Column: pone.0034392.pdf-1-Unnamed_10
Genes (18): ASS1, C4BPB, CCNE2, CLEC4C, CORO6, CUX2, DCANP1, FAM20A, KIF15, LRP8, MMP1, OLAH, PATJ, SCT, SLC1A3, TCEAL4, TSPAN14, ZNF662
